Paper: PMC3443648
Source: Rummagene, which extracts columns of genes from supplementary tables. Genes are given as human symbols even where the study used another organism, and not in the table's order.

Column: 1752-0509-6-89-S1.xls-Sheet1-FTSJD2
Caption: the mean adjacency matrix. We then collected PPI data from the following databases: BioGrid [**1**]  Additional file 1 Predicted PPIs  Click here for file
Genes (803): CCNT1 LDB1 DIP2B FOXK1 AKAP13 LIG3 PLEKHM1 LGALS3 MED1 SNW1 PPP6C CYP2W1 KGD4 ANAPC2 KANK2 DDX20 TAF5 ARMC7 CCAR1 BARD1 ARCN1 TRIM25 GRHL1 ACTA2 C4A PPFIA1 IRF2BP1 PPP2CA LIMK1 BCAM CDK11A STK17A BAG6 FN1 GPSM1 MED24 STRN POLR1B AASDH DDX47 KIF5B MAPKAP1 MTA2 GAPVD1 HMGXB4 NCOR2 GPATCH4 MZT2B CBLL1 CCDC106 DIRAS2 NES SHC1 PIK3R4 BECN1 MTUS1 PUM1 DDX42 MTA3 CEP170 KIF21A DOCK5 SEC23IP PLEKHG3 DNAH2 EXOC8 MED16 P4HA1 SMARCB1 LARP7 EIF3C HMG20B RBM26 ARAP2 PYCR1 EDC3 ENPP2 PSMD14 DNAH3 HEXIM1 DYNC1H1 DPY30 E2F4 MED15 TRRAP TUBG1 PAXIP1 NCOR1 FIS1 MYH14 ARID1A NBN DMBT1 PSMF1 CNOT3 CAPRIN1 CUTA CDC73 ANAPC7 LMNB2 C1orf226 PHF3 CRMP1 CAMK2D AGAP1 KMT2A SNRPB NHSL1 PRUNE2 H2AC7 ESCO2 HMG20A OGDHL CUX1 XXYLT1 INTS6 CLCF1 SGCZ PPFIBP1 EMSY ARHGEF25 PLOD1 RAPGEF6 MAPRE1 IRAG2 CD2AP PFKL SHMT2 G3BP1 GTF3C3 PYGL NF1 CAPZA2 RANBP10 XPO4 MAPRE3 ATG2B ISX JAKMIP2 EML2 LMO7 MAGEH1 CABIN1 OGDH TRIOBP E2F1 EIF3F BLOC1S4 FOXO4 PHF12 POLR2B GEMIN5 OSBPL11 KIF4A ARHGEF7 SYNE1 BRMS1 MYG1 TBC1D4 RCOR1 HECTD3 SERPINA10 FOXK2 SAMD1 CRY2 NEDD1 MRGBP SLX9 DRC2 CPSF4 CUL4B JARID2 EAF1 AFG1L TADA3 DDX19B BPHL DLST ITPKB FGF20 EEF1B2 INTS3 NOP10 SHMT1 PPP2R1A SEC13 BABAM2 EIF3A RELCH DOCK6 CBLC INTS7 IKBKB RAD51 ANAPC1 TPD52L2 H1-6 TUBGCP5 RANBP2 NCAPD2 SOD1 BRCC3 LARS1 PICK1 LTF PDPK1 CASP7 TP53BP1 RAB5C GTF2H4 HMBOX1 PPP1CB H2BC3 CDK5RAP2 STRN3 CCDC88C E4F1 MCM2 GHDC RBM12 C12orf43 MAPK8IP3 ACTR1A WNK1 MTHFS CSTF2T ADD1 SAP130 HS3ST3A1 NOP9 PPP1R12C NUP214 TUBG2 DIAPH1 ARMC8 LDB2 PAPOLA THEMIS TMEM109 MOB4 SIN3A ANP32A PELP1 RFC1 CPSF6 ARFGEF2 INTS1 UTP18 SCN2A CDC37 SF3A1 TSPYL2 LAMA2 KLC3 KPNA5 DNM3 FANCE TAF4 NKAIN3 IPO9 SEPTIN7 MED23 KNSTRN BTBD10 CSTF3 NFKBIE CTBP1 NPAT RCAN1 ABCF3 SYNE2 H4C1 TSC1 REL ALPI MEN1 PPP3CA ARHGEF12 FAT1 MYL12A CFL1 EHMT1 HEATR5A CDC42BPA PIGA DNAH5 CUL1 TBC1D7 MAP4K4 LCN1 PPP2R1B METTL5 AFF4 NOL11 ARHGAP9 BANP SACK1D FKBP5 GEMIN4 PHB1 IFT172 IGF2BP2 MYCBP STAP2 RPA2 ITPKA PSMC2 HUWE1 ARID4A OAS2 ATAD5 CDK11B H2AZ2 KIF23 NR2C1 CFAP61 SHANK1 AIMP2 PRMT5 ACTB EPHA4 CTBP2 ATF7 CPSF3 CAPZA1 GSE1 RANBP9 CDSN ATP5F1A PTPN1 DLAT PRICKLE4 ATXN2 MINK1 PRB3 CORO1C MRTFA INO80 ZMYND8 PSMC5 APC PRPF40A CTR9 MTA1 FNDC11 SHKBP1 PEBP1 CNOT10 RAB11A FECH CAVIN1 NCBP1 ACLY MNX1 MVP CAST EIF3L PCNA TPR RBM7 NUP153 CDYL PHF10 SYNE3 MCM5 CLIC1 NFYA ATR RFX7 MAP3K7 CRTC1 SF3B1 CSNK2A1 PHLDB1 ANAPC4 RALBP1 ERICH3 PIK3C3 INF2 GPS2 H1-2 AFAP1L2 FLII MBD3 GID8 ATP5F1B GIT2 PCBP3 PSMD3 TUBGCP2 THAP12 ASB2 DOCK3 MED20 FBXO11 PTEN CREBBP CAPNS1 AP2B1 ELP6 TRIM39 RUBCN FHIP2A CALML5 MED27 JAKMIP3 EXOSC3 PAF1 BCAS2 MOCOS MAP2K1 MIOS GSTM3 G6PD SMARCD1 ATF2 PRKAR2B SF3B2 CCDC157 CDHR5 KIF5A CDT1 SMARCD2 ABRAXAS1 EDC4 FADD SERPINC1 TUBA8 TARBP1 MED30 MYO1B SSBP3 NRBP1 CCDC18 FIG4 RAB38 DCTN1 DPF2 MCM4 ACD SEPTIN10 PTBP2 POLL ARHGEF6 RPA1 MCCC1 COX4I1 ENAH PAXBP1 FANCD2 ARL14EP SF3A2 PRMT1 FLACC1 PWP2 BEND3 ANKRD28 ANP32B H2AC12 MYL12B BABAM1 PCMT1 ANLN TYK2 DOCK4 KIAA0513 FAM161A CPD AMBRA1 TIGD4 DDX56 SERPINA12 HSCB KIF2A CPSF2 ITCH NIPBL COLGALT1 MED12 OBSCN INO80E SMARCA2 C17orf75 DNAJC5B CTSD SAMD9 SYCP2L CDC16 CUL5 TCEA1 PPIL3 VPS72 CENPH PRG4 CPSF7 ATXN1 EIF2S2 CLINT1 PRPH GNL3 GALNT5 SERPINB13 SF3A3 FGR CDC27 MORF4L1 KNL1 ABRAXAS2 CIZ1 ACACA CFL2 EIF3B RBPMS CDK9 RFXANK VWA8 PDZD2 ELL2 MPO CD1E KCTD3 MYO18B CHUK APPL1 CLIP1 AHNAK RMI1 ARFGEF1 S100A8 RPRD1A CEP85 KIF13A DMXL2 UBQLN1 CBR1 PSMD1 OPRPN WTAP PFAS HLCS GOLGB1 GOLGA2 PABPC1 NME7 MAP2K7 STRIP1 P3H1 TERF2 TUBGCP3 ROCK1 AFG3L2 PPFIA2 ACTR5 THOC3 AFF1 ARNT FAM124B H2AC14 DDHD2 SPACA7 CFAP100 BCL7C LTBP2 PTBP3 SMARCC2 H2BC17 SLX4 PPP2CB DIO1 DDX27 RABEP2 ANAPC5 NSUN4 FANCA CSTF2 ITIH2 METTL3 PIK3CA RFX5 DDX23 SAFB GANAB TRMU COPB1 URI1 SF3B6 DOCK7 MAP4 FTH1 ARID3A ERH RAB37 NEB GATAD2B ASH2L PPL GMIP ANKRD52 RLF IPO7 MRE11 CUL4A MIDEAS DCP1A GIT1 FLAD1 INTS5 MBD2 SMARCC1 FLG ARID1B RB1 LGALS7B DFFA HDAC3 ARHGEF10 WASHC2A CPSF1 SMC2 POT1 GTF2H3 PLOD2 MED14 DNAH7 EIF4ENIF1 AKAP8 EHMT2 EZR ATM FRYL CDC42BPG PSMC1 RBL2 PACS1 YEATS2 MDH1B CLCN1 CHD4 LRCH2 TTC7A DLD BRD8 KIF20A ARHGAP1 APC2 GTF2IRD1 FRMPD3 CEP152 ZSWIM8 INPPL1 CEP44 TUBGCP4 MTCL2 RELA KPNA6 CINP ADAMTS10 DES MED17 ARSG H2BC21 BPTF NFKBIB ATE1 SERPINB4 NAP1L1 DGKI NFKB2 KDM1A CDKN2AIP CALML3 CDC23 CUTC HIP1R GTF3C5 ERC2 SEPTIN6 CYFIP1 MTREX ACTBL2 ERC1 H2AC25 PFKFB1 THSD1 IPO8 PIKFYVE SLC46A3 EPM2A NAIF1 CUEDC2 SMARCA4 PPP6R1 RAD21 CA9 USF3 LRIG1 KLHL7 ATXN1L ARHGEF18 ARG1 CAMK2B KPNA1 CSTF1 PPP1R10 STK3 EP400 H2BC13 MCM3 KDM5A FIRRM HIP1 MED13 CLPP AFG2A PPP6R2 NCOA6 BORCS6 SAAL1 RPL23 HIRA HSPA13 LRRC10 CEP97 THOC1 OCRL KCNQ2 CALM1 RTF2 RAB5B HK1 ARID4B SPAG9 GET4 CAPZB KCTD1 ARMC3 CSNK2A2 BYSL ATF7IP PABIR1 BAG2 PCYT1A CTNNA1 KLC1 PDHA1 DMAP1 RNH1 NFKB1 TANK MTMR2 CTTNBP2NL GATAD2A XRCC5 SNX25 ASAP2 ZBTB2 PSMB1 ERCC1 MCM6 LEO1 DNM2 POLR2A DBT PPP1R12A FKBP15 TERF2IP SPATS2 PSMD11 PGAM5 CCDC25 MEF2A AGAP3 FIZ1 LIMS2 LACRT CDK5 DNAJB1 RNF123 GTF2H1 ECT2 TPM2 NAGK ANKRD11 CLIP2 SERPINB3 PAK1 TJP1 MRTFB BPIFB6 SKP1 HPS6 UTP15 DPYSL2 DPYSL3 OSBPL10 PPP3R1 GSTP1 CAD ZNF592 PHKA2 VIRMA EPPK1 EIF5B

Column: 1752-0509-6-89-S1.xls-Sheet1-NFYA
Caption: the mean adjacency matrix. We then collected PPI data from the following databases: BioGrid [**1**]  Additional file 1 Predicted PPIs  Click here for file
Genes (806): RBM26 DOCK7 TUBGCP4 ZCCHC8 WASHC5 SYNE2 GIT2 FKBP5 TAGLN3 PAF1 DPY30 FNDC11 ARAP2 SHMT1 SKP2 HIP1R S100A8 DNAJB4 MED24 KCNQ2 MINK1 WDR44 CIZ1 UVRAG SHANK1 NAIF1 GOLGA2 ZYX RPRD1A IGF2BP2 CEP97 PARP4 MBD3 NFKBIE BRCA1 SFN TOX4 PPP1R12C CDC16 PICK1 RNH1 POLR2B SRP9 SEPTIN6 ANAPC7 ARID3B EHMT2 PCCA MED14 FN1 RELA STAG2 PDK3 PLEKHG4B PRICKLE4 BABAM1 MAPRE3 PPP2R3B STRN NSUN4 CSNK2B USP28 FIGNL1 CPSF7 GEN1 DGCR6 SF3B2 USP10 CDC27 NFKB2 NCBP2 IKBKB DNAJC15 PSMD7 PCBP3 ARID1B ZNF318 TPR PIH1D2 STRN4 PTBP2 MAP2K2 CDC23 KIF4B AGAP3 CCP110 UBAP2L SPAG5 SAFB2 DYNC1LI1 SEPTIN8 KCTD15 FAM91A1 RPAP3 NKAIN3 KDM3B BLOC1S4 MEPCE LYZ MAPRE1 FOXK2 RELCH HIRA CA9 UBL4A ANP32B CUEDC2 SMARCD1 UBN2 TRIM39 KDM5A HS3ST3A1 MRTFB GEMIN5 CNOT7 GTF3C5 DNAH5 CCNT1 LIMK1 MCM7 WDHD1 MTA1 ZNF574 CUTA EIF3C UTP18 NUP88 POT1 TTC7A GSTP1 PAK1 MLX PHF3 SUDS3 GID8 ZC3H11A ROCK1 FADD ZC3H13 USH2A OGDH OSBPL9 PUM2 CAMK2D RICTOR TERF2 HUWE1 VCPIP1 PSMC5 MYL12B GTPBP1 ZMYM2 NEXN EIF3L RAB38 NIPBL NEB PIK3CA KLC1 RRP12 PIK3C3 POLR2A MYO1B WDR36 CIC MRTFA DPF2 PCNA CDK9 PRPH PLS1 MLLT1 ARID4B RANBP10 SIAH1 DLD REPS1 KIAA0513 ZMYND8 LSM12 CDC37 ABRAXAS2 DNAH7 BYSL CEP44 RERGL SSBP3 RPA2 PHF10 PLEC GIT1 PYCR2 YPEL5 NAP1L4 PUM1 SF3B4 ZNF687 PRPF19 TCEA1 SAR1B GAPVD1 KMT2A ANKRD52 RPL26L1 CDT1 RB1 ZNF609 LRCH1 INTS6 XXYLT1 MED20 RFXANK TAF5 RAD1 MED4 TSC22D4 FTL PPFIBP1 EPHA4 PRMT8 SETD1A RYR2 STK3 PPFIA2 RPL30 TFIP11 PLOD1 ATM MED15 ABRAXAS1 ZNF524 KIF2A UACA CDK3 H2BC13 TIGD4 AFG1L SMC2 HEATR5A NF1 TAF6 CTNNA1 TUBG2 PIAS2 PRC1 NES NCOR1 SRP68 DPYSL2 PPP6R2 VIRMA KDM1A MYH8 MTHFS RPS24 TYK2 ZFYVE19 CUL5 ITGAM LTF MIF FANCG SEC31A PABPC1 ATF7IP KPNA5 COX4I1 IRF2BP2 SERPINB4 H2BC3 EEF1B2 PTPN1 PGAM1 GRHL1 RPL27A MPO MEF2D TRMT112 NFYA SGCZ SMARCC1 RANBP9 SCGB1D1 SIN3B CRTC1 VWA8 ESCO2 UBQLN4 ZFP91 EIF3B ZBTB11 JUNB ARHGEF12 PSMD3 CLIP2 MYO18B TPM3 TRIP11 IKBKG SERPINC1 TRIOBP SERPINA12 SNRPF SRA1 MEN1 PRB3 H2AC25 SYNE1 NFRKB TUBA3C P4HA1 MED8 MTA2 TINF2 TJP1 MAP2K1 MTMR2 CDSN ARFGEF1 PPP3CA G3BP2 TJP2 CCDC18 MCM6 ARHGEF7 FGF20 PFKFB1 PRKAR2A S100A9 RGPD4 DOCK8 PGAM5 FABP5 HMMR SH3GLB2 WNK1 KLC2 EXOC8 PRSS55 VDAC1 PTEN MORF4L1 CPSF3 CPD MVP GET4 H4C1 JAKMIP2 WDR62 PPL PPP1R12A FAM124B PPP2R1A EIF2S3 IRAG2 CSTF2T DOCK4 PSMD1 MED23 PRG4 ZBTB2 MED17 TBL1Y PAK2 SMC4 RUVBL2 TUBB2B NUDCD3 MEF2A AFG3L2 SHKBP1 TFG CAPZB KIF21A TUBG1 PPP6R3 MNX1 STRIP1 TAOK1 TANC2 PER1 RAB7A KNOP1 C17orf75 TOP3A AFG2B ASH2L NAGK EP400 TSC1 USF3 KAT8 KIF4A HLCS EDC4 PIH1D1 STRN3 SLC46A3 SIN3A NOS1AP RAB37 ELP4 PSMB8 RCAN1 WDR3 DDX19B PLEKHG3 SNRPB SPTY2D1 SF3B6 SNW1 MTUS1 CUL4B METTL3 NCBP1 CNOT3 TDRD12 ARHGEF25 PDZD2 TENT2 FANCE ANLN G6PD SAAL1 H1-6 GNGT1 SOD1 PSMB5 INTS7 GEMIN4 INO80 GHDC LARP7 WDR19 RAD51 DNAH2 DMXL2 SEPTIN7 LRRFIP2 CUL1 NCOA6 SERPINB13 SERPINA10 MCCC2 CPSF2 RBBP5 ELF1 NCOR2 UTP15 PDPK1 RAB5A YEATS4 CUTC H1-2 PLOD2 NME7 SNX25 CAMK2G VPS52 KPNA6 PSMD11 FANCD2 PPP3R1 CPSF4 ATRIP CLIP1 CTR9 WTAP CCDC88C AKAP13 ZBTB21 BCL7C WNK4 SHC1 MED30 PTMS VASP RGPD3 DCTN2 PPFIA3 SAMD9 RLF CSTF2 SMG6 VAC14 WDR37 IPO8 UCHL5 PCYT1B VPS13B RILPL1 PFKM UBN1 STAP2 SKIC8 CAPRIN1 UIMC1 DIO1 SCN2A ARL14EP FRYL TBL1XR1 PSMC2 SKP1 ASAP2 PKP1 PSMF1 TRA2A RBM27 USP34 RAB10 GSE1 TGM3 PDHB RBL2 EAF1 KCTD20 NHSL1 RFC1 PRPF40A MGA SART1 SMARCD3 MYH14 CDHR5 PHF21A KIF13A WDR33 TARBP1 RFX7 IFT172 HSPA13 LRRC10 SENP3 LIMS2 PIAS1 MTA3 METTL5 MOCOS CSNK2A2 KGD4 PHKB DDB1 RFX5 WDR26 PYCR3 NUP50 ZNF728 OPRPN PTBP3 DNTTIP1 MYCBP GOLGB1 EP300 TMEM200A LCN1 PSMD2 MAGEH1 CPS1 DOCK5 NCAPG SMARCB1 LRRC1 ST13 SHMT2 GTF2H4 PPIL3 ZNF292 ATF7 MED27 TUBGCP2 SMARCA2 CD2AP TMEM109 XRCC6 THOC6 TAF8 ORC6 PHF12 STK17A SMARCD2 BRMS1 DCP1A LAMA2 PPP2R1B MBD2 SUB1 SSBP4 RCOR1 ZBTB33 DOCK3 SETDB1 PSPC1 GNL3 ARHGEF10 EIF3I KANK2 TUBGCP6 ZFR FGR EIF4G3 PPP6R1 STK4 VPS72 NR2C2 ATXN1L MAP4K4 MED13 RFXAP ITPKA TRRAP SAP130 ERC2 PDIA4 TSC2 TRMU UBQLN1 MDH1B HMG20B SLC2A4RG THSD1 AIMP2 ITPKB PPP6C ROCK2 WDR91 MAP2K7 TYW3 TUBGCP3 SEC23IP IPO11 LRRFIP1 COLGALT1 ZEB1 ZNF592 EXOSC3 NBN PIK3R4 SPACA7 PCMT1 FLAD1 LEO1 DNM3 ZFC3H1 PEBP1 ANAPC4 GTF2IRD1 PLEKHM1 MCM4 SPAG9 WDR43 G3BP1 P4HB PAXIP1 DCTN1 EIF3J TUBA1A TBK1 ACTBL2 POLL RAB3GAP1 LMO7 LGALS7B PFKL SMARCE1 OSBPL11 ADD3 TLNRD1 RAB5C RAD50 HOOK2 DPYSL3 LMNB2 SMARCAD1 ERH DFFB NEDD1 MCM3 MLLT3 MED16 IDH3G GATAD2B SMC1A TFDP1 ZZZ3 AFF4 SERPINB3 PIKFYVE SF3B3 DDX42 BABAM2 ANAPC5 TBC1D15 VCAN OR7D4 ELMO2 OGDHL OTUD4 NPAT PSMC1 EML4 POLR1B SAP30BP PIGA YEATS2 RCOR3 TERF2IP PFAS NUDT21 SF3A3 PGAP1 DDHD2 RNF123 P3H1 MOB4 TUBGCP5 H2AC14 GALNT5 TPM4 MAP6 ARFGEF2 INF2 HSPA4L PHB2 SEC13 RECQL5 FECH MTCL1 CNOT9 ZNF639 PAPOLA CCDC157 ACTA2 EDC3 SMN1 SHCBP1 ATP5F1B XPO1 OAS2 TPD52L2 KIF15 CTBP2 ELL2 RBP7 TRAFD1 RBPMS LGALS3 KLC3 PPP2CB HMBOX1 SPATS2 RPA3 XRCC1 SYCP2L RUBCN TNPO1 XPO4 THOC3 WIZ THEMIS DDX27 PSMD6 SNRPA1 GMNN FNBP4 CDC42BPA ERCC4 HEXIM1 KIF5B CAPNS1 RPL35 UBC SRPK1 PHB1 RPS28 PPP2R2A RABEP2 PDHA1 LTBP2 RBM12 ANAPC2 VCP CDC42BPG UBA5 SLC25A3 TAB1 ISX INTS5 PLOD3 CAPZA2 SH3KBP1 CCDC25 MRGBP INO80E AFG2A NAP1L1 CLPP WDR77 HECTD3 CSTF3 DIAPH1 FBXO11 MCM5 CFAP61 TRMT1 SF3B1
